Paper: PMC11549876
Gene lists read by software from the paper's tables and supplementary files (Rummagene). Names were converted to human gene symbols, whatever the organism studied; row order is not kept.

Column: 12967_2024_Article_5806.nxml-Table_1-Gene
Genes (6): VEGFA, PECAM1, BGLAP, NOTCH1, RUNX2, DLL4
